Gene lists read by software from the paper's tables and supplementary files (Rummagene). Names were converted to human gene symbols, whatever the organism studied; row order is not kept.

Genes (47): ZBTB16, TMOD3, SLC43A2, ZFP36L1, NGEF, BET1L, ADORA2A, EWSR1, TRAF2, GJB3, TFAP4, NRSN2, GPD1, PRKACG, NFKBIB, VCF1, TLR7, MAPK6, MARCHF2, LPAR2, GPR161, PFDN2, ADRB2, ACTG1, GJB4, ERF, PRRC2B, MATN2, SLC22A11, BDKRB1, TSPAN13, PIAS4, GPR3, CPEB1, SLC7A5, IKBKG, KLF15, TFEB, PTGDR, HLA-DRB3, OPN3, OSR2, ERG, SPIN1, PLEKHG5, NKX2-3, VIPR2
Column: gb-2007-8-6-r104-S4.xls-Sheet1-Unnamed_1; gb-2007-8-6-r104-S2.xls-Inhibitors-Unnamed_8
Caption: positive modulators using the IKBKB, IKBKG, MAP3K7, and TRAF2 dominant-negative mutants. Additional data file **4**  Additional data file 4A table listing the reduction in NFκB activation by a constitutively active IKBKB mutant using the negative NFκB modulators  Click here for file

Genes (17): MATN2, ADORA2A, ERF, GPD1, PRKACG, PLEKHG5, KLF15, BDKRB1, LPAR2, ZFP36L1, ADRB2, VIPR2, PFDN2, NFKBIB, TLR7, GPR3, PTGDR
Column: gb-2007-8-6-r104-S4.xls-Sheet2-4632407F12Rik

Genes (31): MAPK6, PIAS4, GPR161, ZBTB16, BET1L, SLC43A2, OSR2, SLC22A11, CPEB1, MARCHF2, NRSN2, HLA-DRB3, GJB3, GJB4, EWSR1, TRAF2, ERG, TSPAN13, TFEB, TMOD3, IKBKG, OPN3, PLEKHG5, NKX2-3, SLC7A5, PRRC2B, TFAP4, VCF1, NGEF, SPIN1, ACTG1
Column: gb-2007-8-6-r104-S4.xls-Sheet3-2810405K02Rik

Genes (106): LILRB2, CHRNA5, SLC39A5, KCNIP4, STARD8, TRAF2, DUT, ARHGEF11, GNA15, SLC7A10, TSPAN33, CLDN5, ENPP7, TROAP, TAB3, FGD3, VSTM2L, CAPN5, SLC19A2, TNFSF10, DRC11, COL1A2, ADAP2, ACVR1, PIGG, RASL11B, RRAS, BIRC2, LTA, MAP1LC3A, NFKB1, ACADVL, PLEK2, LTA4H, B3GALT4, FLAD1, B2M, TAB2, TYRO3, VPS52, TBL1X, CCL22, EGR2, IL1B, MBD2, TRAPPC1, TLR2, NICN1, TNFRSF10A, TNFRSF10B, SNX17, APLNR, PAK4, CTNNBL1, ZNF83, RPIA, GPD1, RELB, CTU1, MASTL, NGB, SNX16, MAP4K2, TULP3, GDA, RCC1L, ZNF443, CYBB, OXR1, GJB6, TNFAIP6, TRA, PGM3, CLDN12, CD79B, FBH1, TLR9, C10orf88, EFR3B, RBM6, CRK, ADAR, AKAP17A, PIGU, RAN, CAMK2D, TMEM9B, ATP2A2, PLSCR1, PEX1, HPS5, CD40, TNFRSF1B, GSK3A, CDK10, WDTC1, MIB2, IFI27L2, TNF, MLX, SLC22A7, TRIM22, TSPAN13, OR2L13, TM7SF2, MAP3K14
Column: gb-2007-8-6-r104-S1.xls-Activators-Unnamed_5
Caption: The following additional data are available online with this paper. Additional data file **1**  Additional data file 1A complete list of positive NFκB modulators identified using the gain-of-function full-length gene screens  Click here for file

Genes (105): PIGG, GNA15, TRAPPC1, STARD8, MBD2, TLR9, TYRO3, NFKB1, TNFAIP6, TSPAN33, PLEK2, GJB6, C10orf88, TNFSF10, ATP2A2, PEX1, LTA, B2M, CLDN12, ADAR, TNF, FGD3, TSPAN13, IFI27L2, BIRC2, CRK, ACADVL, OXR1, KCNIP4, PLSCR1, SNX17, LTA4H, TRA, SLC22A7, CYBB, TLR2, FLAD1, ZNF83, TRIM22, RPIA, IL1B, AKAP17A, CLDN5, CHRNA5, TM7SF2, MLX, TNFRSF10B, CCL22, TRAF2, TNFRSF10A, ADAP2, FBH1, VSTM2L, EGR2, RASL11B, TULP3, ACVR1, CD79B, CTNNBL1, CD40, NICN1, PIGU, PAK4, TBL1X, SLC7A10, TNFRSF1B, B3GALT4, MIB2, ENPP7, RELB, RRAS, APLNR, CTU1, HPS5, MAP4K2, LILRB2, SLC39A5, EFR3B, PGM3, DUT, CAMK2D, SNX16, RCC1L, MAP1LC3A, WDTC1, MASTL, OR2L13, CDK10, TMEM9B, DRC11, ZNF443, GDA, TAB3, RBM6, COL1A2, MAP3K14, RAN, VPS52, GSK3A, TROAP, CAPN5, ARHGEF11, GPD1, NGB, SLC19A2
Column: gb-2007-8-6-r104-S3.xls-Decimal-Unnamed_1; gb-2007-8-6-r104-S3.xls-Percentage-Unnamed_1
Caption: of negative NFκB modulators identified using the loss-of-function full-length gene screens. Additional data file **3**  Additional data file 3A table listing the reduction in NFκB activation by the positive modulators using the IKBKB, IKBKG, MAP3K7, and TRAF2 dominant-negative mutants  Click here for file

Paper: PMC2394752
